Source: Rummagene, which extracts columns of genes from supplementary tables. Genes are given as human symbols even where the study used another organism, and not in the table's order.

Genes (1755): PRAME, UBXN4, RACK1, DNAJA2, FLNA, ITGB1, FBXO30, PPP1R14A, RPL8, EMP3, EIF3F, ATP5ME, UTP18, CCT8, PLAU, SON, ACAT2, IL11, RBM27, SPECC1, MRPL45, TNFRSF10B, NT5C3B, PLEK2, TRIO, SLC4A2, MRPS22, EIF3M, EEF1B2, ANP32B, H4C9, NDUFAF8, ZNF217, MYL12A, HNRNPC, RPS3, LMAN1, ATRAID, AARS1, PPP1R12A, DEF8, TGIF1, SEC61G, CKAP4, ELF1, COPS3, MAT2B, PRPF40A, PLAUR, NFE2L2, LMNA, ATP1B1, PGAM1, RABL6, FTH1, CSRP1, RND3, SARAF, RPL14, ADAM10, SMC3, SEC61B, C12orf57, ABR, DDX24, AMFR, AHNAK, SNRPG, FXYD5, ARPC1A, TRAPPC5, PGD, ZEB1, MRPL33, MAPK6, ACSL3, CNTN1, SHKBP1, MSH2, GOLM1, NSA2, PPP1CB, EIF4A1, G3BP2, ATL2, PALLD, HSPD1, LAMB1, AFAP1L2, RPS26, HNRNPM, HDLBP, PPP4R2, PRDX3, PTTG1, SSB, ACTR2, CHORDC1, HADHA, DOCK10, JPT1, PSMD8, PFKP, KIF21A, CORO1C, XRCC5, ACLY, GPX4, MISP, UBC, LAMC1, TADA3, PDIA4, MGST1, PDIA3, SFPQ, ENO3, BCCIP, TGFBI, COTL1, ZNF593, BLTP2, ADH5, TRIM28, STUB1, MGAT4B, AK6, PRKDC, MCM6, XPOT, H1-2, PRDX5, SMS, EIF3A, EIF4G1, GHITM, SRSF11, EPHX1, CASP8AP2, SUCLG1, NNMT, SCD, ALYREF, ARL6IP4, TPI1, RPS12, MRPL46, UBB, TBCB, CLINT1, DYNC1I2, PDE4D, KNOP1, RPS15, VIRMA, ZCCHC7, RAB34, BCLAF1, AQR, JUNB, ADNP, ATP1A1, HTRA1, LTAP1, MIS18BP1, OSER1, SND1, ATP1B3, PALB2, PLD3, PDXK, GANAB, MYBL2, NRG1, MYC, CRNKL1, RPS24, DYNC1H1, CCAR1, RSF1, CST3, NOP53, RPL18, FDFT1, DHRS3, ARRDC3, H4C1, CEP170, NEDD9, RPS28, IMMT, SIVA1, P4HB, NDUFB4, SHOC2, FBL, PHIP, SEC11A, ABCC1, NOC3L, CITED4, TPR, MAT2A, NDUFA8, MT1X, MBTPS1, UBE2S, PCSK1N, ARPP19, EPN1, HNRNPF, PWP1, GDI2, TOMM5, YWHAG, EIF5B, RPL19, FDPS, BRIX1, RTN4, NFKBIA, NGRN, MRPS28, GCNT3, TBK1, UQCRB, SLC4A7, MRFAP1L1, ALDH1A1, SLC2A1, MRPL28, NUCKS1, FAM111B, CKAP2, CFAP36, CDK1, CMC2, ARPC1B, BIRC6, EIF4EBP1, NDUFB9, RNPS1, PSMD6, MRPS5, TALDO1, COX7A2, FN1, IPO5, MSH6, HGS, UTP14A, CLPTM1L, SRSF3, IARS1, PRELID1, PTPN12, ATP6V0E1, S100A6, EGFR, KRT19, EPB41L2, NQO1, DDB1, PTP4A1, FBXO5, SERPINE2, HNRNPH1, WASHC4, EBP, GPBP1, UTP20, ITGAV, CD63, TAF7, H2BC5, TARS1, IMPDH2, ANXA2, ELF3, PA2G4, NDUFA6, COX8A, HNRNPA2B1, EPRS1, SLU7, FLII, NACA, USP5, ARL6IP1, MT2A, ACSL4, PBDC1, MPG, PSMD7, BOLA3, TCEAL1, CAPG, GNA13, CCDC82, NENF, SMARCE1, ADSL, YWHAZ, MPHOSPH10, HNRNPUL1, FLOT1, DDX3X, PPIB, P4HA3, DDX21, CRTAP, POLR2L, ZNF638, BUB1, FERMT2, FIS1, SPAG7, SRP14, PET100, YBX1, PQBP1, EPHA2, EIF3D, HELLS, TAOK1, IDI1, VIM, DSTN, PSENEN, PDIA6, WDR75, EIF2S3, TTC1, ATP5F1B, DDX23, GSTO1, IGF1R, PMEPA1, URI1, RPLP2, SF3B6, MORC4, MYL6, KIF18A, ME1, NOSIP, SOX4, TTK, CNBP, CAST, BAZ2B, MTREX, CLPX, TGM2, GLB1, ELOVL5, MCFD2, GRWD1, OBI1, KHDRBS1, NDUFA12, AURKB, ZC3H11A, RARS1, GOT2, H4C4, RGS2, RDX, ATP5MG, METTL5, RPL38, MAP7D1, MYDGF, NUAK2, RPL24, PAPOLA, IGFBP4, EIF4B, PTPN11, UQCRQ, RPL31, CEBPD, COPB1, CBR1, LTBP3, CHMP2A, SMC2, ACADVL, NT5DC2, NME1, PPP5C, EMC4, NGDN, CCDC127, CAPNS1, IARS2, MAF1, TRMT112, NUCB1, TAX1BP1, CWC22, SOD1, SQSTM1, PTBP3, DNAJA1, NDUFA1, AGO2, USP22, PDCD6IP, OCIAD1, AHSA1, H2AC6, PPIP5K2, GLRX3, NPTN, TUBA1A, SERTAD3, NPM1, H3C2, PSMC2, NEDD8, NDUFA3, MBNL1, COX7C, MZT2A, RPL39, CHD8, ZBED5, FBXW5, CTSB, RPL21, SOCS5, XBP1, SF3B1, CTSL, COPS9, ADAR, NRP1, SSRP1, ATP5PF, RPS27L, H4C13, MAPRE1, NOL7, LRRC42, COX7B, TSKU, RPS6, SPTLC1, TMPO, SLC39A14, TMEM156, GGNBP2, NOLC1, NRIP1, NCKAP1, SHLD2, HAT1, CRIP1, RSRC2, MBIP, MATR3, ATP6V1E1, IPO7, M6PR, SEMA3C, GET3, H4C3, TJP1, PSMD13, EGLN2, LARP4, HCFC1R1, CLNS1A, MRPL36, ARHGAP12, VAT1, HNRNPU, LARP6, RBMX, TNNT1, ACTG1, FHL2, PSMA3, CEP55, MET, ANGPTL4, FABP5, TRIR, TOP2B, H2BC15, COPB2, MRPL41, RPS27, COL4A1, H2BC17, CCNG1, KPNA2, TNFRSF12A, CCT4, CDCA2, SF1, H4C2, MTHFD1, XPO1, DDX5, SNRPD2, H2AC25, CLIC1, MAGED2, TSR3, USO1, BLVRA, EEF1A1, SEL1L, ANKRD27, NME4, CENPF, MRPL40, MIER1, WDR1, CDH2, TMEM160, ASPM, FKBP1A, ATP5PO, USP34, RHPN2, TMEM9, SRSF9, THBS1, STMN1, RPL34, GGH, KRTCAP2, NBR1, ATP5PB, USF2, TKT, EIF6, BICC1, MRPS34, CAMSAP2, KARS1, RPL10A, MRPS12, DNAJC10, COX7A2L, FRMD6, POLR1D, AP2S1, TIMP2, ST13, TMED2, H1-3, NDUFA2, DEK, RNF6, CTPS1, CD44, MFAP1, MCL1, CKS1B, COPS2, RPL9, ZC3H13, CKAP5, UQCRC2, CLU, CORO1B, UCHL1, ALCAM, COL5A2, EMC6, H3C1, HNRNPAB, PLEKHA5, RECQL, TIMM50, EIF4E2, PAWR, SERPINB6, CDC34, H3C12, NAXE, DNAJC12, CDC26, PFN1, EIF4A3, RPS21, RTRAF, CNIH4, RPS23, AHCY, CYFIP1, ROCK2, POLR2B, KPNB1, ABHD12, BMPR1A, LENG1, USP10, ANAPC5, HMGN1, APMAP, PON2, SOCS6, SNRPE, VPS35, H2AC15, ETS2, PSMD4, HMGCR, SSNA1, SNURF, RNH1, PDLIM7, EMC2, SYNGR2, MRPL12, NDUFB3, PPDPF, U2AF1, TPX2, AFF4, NET1, CLK1, S100A11, BLOC1S1, LRRFIP1, CAVIN1, ZBTB1, BHLHE40, NUDT5, PIAS1, S100A4, HINT2, UBA1, NHP2, HSD17B4, APOC1, SDC1, TBCA, RBM34, ANLN, HNRNPDL, CCN2, YWHAH, TAX1BP3, AKR1B1, MDH2, KRT7, GUK1, AKR1C3, CHMP2B, RRP36, RHOB, GREM1, RPL15, MCM7, TIPARP, IKBIP, RPL35A, PSMA4, UBE2C, VMP1, SET, SIRPA, AKR1C2, AKR1C1, USP8, COPE, DDIT4, NDUFS4, RBM39, RPL35, PRKCSH, TMED9, DNPH1, TRAPPC1, FAM50A, PDCD6, CLPTM1, AURKAIP1, FKBP8, ZNF766, H1-10, MRPS24, PPP6R3, NDUFB7, TAGLN2, EIF3K, CCN1, MYH9, ILF3, KRR1, PSMB7, RAB7A, CAND1, ERF, JUP, BUB3, C1QBP, PRDX4, PSMB4, JADE1, ZNF721, NRP2, NEDD4, RPS13, RPS4X, HIF1A, MRPL50, CAPZA2, LAMTOR1, HMGB1, GOLGA4, DBN1, LMNB1, ESCO1, AP2B1, ZNF845, SNF8, LTV1, EIF5, NUFIP2, AP2M1, ZNF507, GRAMD1A, IGFBP7, RPL26L1, UACA, RPL6, ABRACL, EEF1G, NOP2, RSL1D1, ATP5F1E, VDAC2, PHB1, PNN, SRPK2, MCM2, ATRX, ANXA5, CNN3, NAA20, CWC27, POLE4, MRPL38, MND1, KRT18, PPP2CA, ALDOA, LCOR, IWS1, TIMP1, CALR, ZNF207, PDCD10, TXNRD1, RPS7, NCOA4, ZFR, HNRNPD, GALNT10, HMOX1, KDELR1, EIF3G, HJURP, SETX, VCL, CCNB2, TMED3, RCN2, HSD17B10, COX5A, SDHB, CCT7, TNIP1, SLC20A1, TMEM106C, OAZ1, SKIL, H3C7, MELK, RPS2, TOPORS, HSBP1, SAE1, MEA1, SNRNP200, BASP1, RPS16, PLK1, HDGF, CANX, SREBF1, PCF11, LARP7, OSTC, ID3, CPSF3, CHMP5, ELAC2, RPN1, FAT1, NCAPD2, LASP1, DTD1, PSMD2, RHOC, PSMA6, RPL36, FANCI, FSTL3, RAB1A, HNRNPA1, FGD6, EEF1A2, MOB1A, TUBB6, DAD1, LBH, TOMM7, BUD31, ATOX1, PAK4, KIFC3, SRI, FLNB, BAX, PPP2R5C, PNISR, CEBPB, EIF3I, MRPS7, GABARAP, PHF3, SMC6, ALDH3A1, TWF1, ECH1, TRIP12, ITM2B, U2SURP, CIZ1, H2AC20, RFC1, HEXB, PSME2, YME1L1, PRPF3, MTHFD2, ANAPC15, FOSL2, RPL11, PCMT1, RANBP2, ERGIC3, NOL8, MRPL27, ZFP36L1, CCDC167, IFTAP, DCTN1, SCAND1, SUMO2, MYOF, SLC30A1, NOP10, METAP2, B4GALT1, TRIP10, DNAJB1, STAG2, RPL4, CCDC59, GPATCH1, SPTBN1, HDIP1, SSR2, PTPRF, LTBR, FADS2, SUPT6H, GNL3, SLC3A2, PLOD2, IRAK1, PAFAH1B2, HNRNPK, TANK, ATP5F1C, ETFB, SCAF11, H2AC4, RPL12, NOB1, TAF10, MAP1B, TPM2, HINT1, MZT2B, ZFAND1, ELOB, ANTXR1, NDUFA13, MRPS23, H2BC3, PKN1, H2AC17, UTP6, PANK3, CSE1L, PAFAH1B3, ATP5MJ, BAZ1B, H1-5, FKBP4, ATP5MF, CDC27, AMZ2, LOXL2, MAP7, SEC23A, EPS8L2, MLPH, RABEP1, COPA, COL5A1, TLE5, H4C11, DDX6, DRAP1, CNPY2, TCP1, UBQLN1, NOP16, RPS29, NIFK, BAZ1A, RESF1, LRRC59, B2M, CHCHD10, COX14, TMA7, PSMD14, KDM1A, BTF3, XRCC6, DHX15, AKT3, PYCARD, ANXA1, SQLE, BCAR3, H2AC14, PRPF4, SLC38A2, SLIRP, DKC1, TRIAP1, APLP2, ZBTB38, RAB10, HSPA8, CUL4B, USPL1, TIMM8B, RPL10, SUMO1, H3-3B, KIF2A, SYNCRIP, IER2, UGP2, TLN1, STIP1, TSPO, PLEC, FOXK2, NCOA3, SH3KBP1, RAN, NUDT21, PTRH2, RPL5, SSBP1, ATAD2, LMAN2, FBXO11, PNKD, NPTX1, NONO, MRPL23, NAP1L4, MORF4L2, NCOR2, RPS3A, BEX3, LSM7, COX4I1, CYP51A1, NOPCHAP1, NUP205, PEPD, ACTR3, PLK2, UBA52, JAK1, MYL12B, H2BC11, C12orf75, DDX39A, RPL23, RPL27A, LAMTOR4, EIF1, SAMD9, ZNF92, SYF2, BZW1, SSU72, PSMB3, SPDL1, CLSTN1, TCEAL8, ANAPC11, PPIA, PPP1R14B, ESF1, NR2C1, TMSB10, PSMC4, PSAP, ACP1, INSIG1, STT3B, GCC2, RAD23B, TUBA4A, DHX8, LAMC2, DYNC2I2, LGMN, CCNB1, FAU, HLA-A, PLP2, RPS27A, CHLSN, EIF4H, MCM3, RBBP8, SERPINE1, ZMYND11, THOC2, NT5E, NDUFB10, GMPS, RSL24D1, PSMC6, CCT3, CLTC, FADS1, DSG2, RIF1, RPS10, ARPC5, H4C8, UXS1, NUDC, CD151, NDUFAF2, SNRPD1, SERF2, SUPT5H, YWHAE, SNRPF, TYMS, DDX1, GAPDH, CUL1, TMEM258, PCBP2, RPL13A, PAIP1, MRPL51, SLC22A3, USP16, YBX3, C19orf53, COL18A1, UBL5, SDHA, MRFAP1, CYC1, NDUFS3, EIF5A, PSMB6, VDAC3, EIF2S2, UQCRH, SSH2, CTSD, TNPO1, ATAD1, TXNDC5, VASP, NDUFB2, RPL13, LAMTOR2, CAPN1, SMIM26, FEN1, DGKD, CIRSR, FNDC3A, COL4A2, RAP1B, ANKLE2, AHNAK2, CLTB, GRN, DDOST, H2BC12, HTATIP2, RBM25, HSP90B1, TMEM256, ODC1, CAPN2, P4HA2, PCBP1, JTB, ZC3H15, GNAS, PSMB1, CAPRIN1, PTMS, H4C16, UQCRC1, MRPL21, ERGIC2, COX6A1, H4C5, HMMR, OPTN, USP15, MIF, GRHPR, NOP58, MED13, S100A13, SUPT16H, RDH11, MRPL32, PODXL, STOML2, SRSF7, CHCHD2, PRRC2C, RLF, PPM1G, CLTA, MAZ, ETF1, NRCAM, CALD1, PES1, COX6B1, RPL37, PSMC3, SGO2, CDK4, H2AC21, RAC1, MCM5, RPL26, ARHGAP5, DDX42, ANO6, BTG1, NARS1, ARF5, PCNA, PTRHD1, PSME1, EHBP1, ABCE1, MRPS33, WNT5B, NDUFAB1, DNAJB6, ALKBH5, PLS3, MORF4L1, SNX5, RPS5, TUBB3, PRSS23, RPLP1, ZC3H14, PTPRK, PPP2R1A, DLGAP5, PABPC1, EIF3E, PSMA2, PPA1, DHX9, RRAGA, HNRNPL, KIF22, ZNF292, MRPS17, FUBP1, CD46, C11orf98, ARHGEF1, MRPS26, TUFM, BCAP31, LSM14A, SNRPB, MICAL2, TPM3, PCM1, CANT1, CDC123, SRSF2, ECI1, HSPA5, UBXN1, VCP, PUM3, SNW1, RPL17, ATP5PD, IGBP1, TPT1, SEC62, TPM4, APRT, RAD21, TOP2A, RFX7, PDCD5, TWF2, CDC5L, PFDN2, ROMO1, HSPA4, ACTB, ATP5IF1, PSMD12, SMARCB1, GLS, SLC25A3, TUBB4B, TUBA1C, RPAP3, NMD3, ATP5F1A, LIN37, NPC2, GPS1, GSTK1, G3BP1, SNRPC, RPLP0, NXT1, CD2AP, PHF23, SETD3, ARF1, PLOD1, ECHS1, LARS1, CIAO2B, MAD2L1, HAX1, CSDE1, TRAM1, KDM3A, LDLR, MVP, GTPBP4, PSMC5, SKIC8, RPL28, GALNT2, NSMCE1, S100A16, NUCLEOLIN, CENPB, H2AC11, DNTTIP2, NICOL1, EMC7, RC3H2, ADRM1, CAPZA1, SARNP, ZNF24, EXOSC4, CIAO2A, KTN1, TMEM147, RPS19BP1, PHF6, EIF4A2, TMEM59, GPI, PRXL2A, AIP, NOP56, RAI14, F2RL1, COPRS, DHCR7, LDHB, ATF4, JMJD1C, NAMPT, CUEDC2, WBP11, NSDHL, CCDC80, EEF1D, SMARCA1, ACTN1, MYO10, ANXA11, MFGE8, DDX17, CNOT1, STRAP, NCOR1, BSG, RAB5C, RPS19, CYP24A1, GNB2, SNX17, EBNA1BP2, MKI67, MSANTD3, EFTUD2, SPTAN1, KRT8, PRC1, GALNT1, SPP1, RANBP1, CEMIP2, CDC37, PRPF8, RPL22, MRPL24, CRIM1, CFL1, FSTL1, AKR1B10, COA6, ZNF254, SPINT2, RPL32, PKM, TMED10, CSNK2A1, TNFAIP8, ATP5MC1, XRN2, MKRN1, ATP5F1D, H4C12, DPM3, KIF23, NAA10, CHMP4B, ARPC2, CDC50A, TUBB, PSMD1, TMBIM6, ENO1, RNF20, RPSA, PRP4K, GPX1, OST4, CD81, TPRKB, SF3A3, CSNK1A1, ARPC4, NDUFB11, PHF14, RPL23A, HMGB2, MANF, FXR1, YWHAB, ASPH, EIF3H, ARHGAP11A, H2AX, RPL36AL, NDUFS6, HSPA9, TIMM10, LGALS1, PPP6R1, ATP5MC2, CIB1, RPS14, TCIM, CBX3, ECT2, SNRNP70, PTGES3, SEC13, PSMC1, PSMA7, GPS2, PUF60, RNASEK, UBA2, SMC4, DCBLD1, HACD3, HAVCR1, CCDC47, ZNF280D, RNF181, DDX18, U2AF2, KYNU, DDX3Y, ATIC, DDX27, PVR, PSIP1, MLF2, UXT, HRAS, ERBIN, NSRP1, TUBG1, SLC1A5, TPM1, PUM2, NEMF, GRB10, TGFBR1, CD9, PPIG, EIF3L, ETAA1, LRP10, CEBPZ, PHB2, NIBAN2, RRAS, GOLGB1, EZR, LSM3, ZNF281, PTGR1, PPWD1, KRCC1, MACROH2A1, FASN, LDHA, MRPL18, UQCRFS1, MTUS1, CTNNA1, H3C13, ADAM9, ALDH3A2, IK, PTBP1, MDM2, ECE1, DDB2, CUTA, ZNF146, DDX10, PAIP2, TXN, PRMT1, JAG1, CDYL, MYO1E, ARPC3, PRDX6, RPL7A, BLVRB, WDR43, DTYMK, THRAP3, HM13, RHOA, ZFAND6, IER3, PPP1CC, IGFBP2, BANF1, APEX1, AURKA, CCT6A, RNASEH2A, CENPE, ILK, CSNK2B, DKK1, ATP2A2, PRDX1, CAPZB, SERPINH1, ATP6V1F, PHPT1, TNFRSF1A, USP11, CAP1, IGFBP6, HSPE1, TNS3, HSP90AB1, RFC4, PIN1, EAPP, COPS6, PARK7, PTMA, ZNF644, SAT1, H2BC14, SHMT2, IREB2, GTF3C6, NDUFB1, CSPP1, ERH, CCT5, RBBP7, EEF2, SDF4, TRAP1, AZIN1, RPL37A, PFDN5, LRPPRC, ADAM19, NRBP1, LUC7L3, RPL7, MSN, RPL29, RUVBL2, UBA6, CTNNB1, HSPB1, PHF19, MRPL53, RPS20, RBM42, DYNLL1, NDUFB8, CTTN, CACYBP, CALM3, CTTNBP2NL, YWHAQ, H3C10, PGK1, TACC3, RPS15A, DUSP1, HPGD, AKAP12, RPL36A, SEC11C, TK1, TM4SF1, RPL18A, RPS9, CHD9, SLC25A5, RAB32, H2AC12, EIF4G2, TUBA1B, RABAC1, NOL11, AUP1, TOMM40, ERGIC1, ATP5MK, DCBLD2, OS9, VDAC1, PSMD3, RPL27, H2AC13, CDC20, MAP2K2, NUP107, H3C11, KRT81, AATF, SIK1, IDH1, ETFA, GSTP1, G6PD, PPIL4, EDF1, LMCD1, COX6C, PHLDA1, EXOSC9, RPL3, HSPH1, PRPF6, PFKFB3, ARHGDIA, NAP1L1, H1-4, H2BC13, COX17, RPS18, SSR4, TFPI, SF3B2, PTOV1, DCTN6, ID1, ILF2, COX5B, FTL, RAD50, GNB1, PPP4C, CCND1, UNC45A, FAM107B, YIPF4, DCTN2, S100A10, ERP29, TGFB1, GADD45GIP1, IQGAP1, ITGA5, SLK, FADD, CPNE1, GTF2I, H2AC16, CCT2, TOP1, PARD3, HSPA2, LTA4H, ARL4C, TP53I3, NDUFS5, DUSP4, BRD7, RAB5IF, RPN2, CALU, APP, GLUD1, SURF4, VEZT, MRPS15, GNG5, H3C3, ITGB5, PHLDB2, NME2, PTK2, KIF20B, HMGA1, C19orf33, OCIAD2, MDH1, RPL41, TFRC, ZNF267, IER5L, DHX29, RPS8, CHCHD1, ITPRID2, LEO1, COA4, ACTN4, PALS1, PJA2, GNG11, POLD4, ZNF622, RRM1, SRXN1, KIF5B, MAB21L3, DNAJC2, H2AZ1, EIF3B, HSP90AA1, PPP1CA, CKS2, SLTM, PSME3, ACOT9, SLC7A5, RPS11, GEMIN6, TMSB4X, ITGA3, PSMB5, HECTD1, RPL30, SLC38A1, SKP1, CD59, UGDH, PRKAR1A, FSCN1, NDUFS8, RPS25, RPS4Y1, ZNF484, TCEAL9, GJA1, H2BC18, FNDC3B, RCN1, POLR2I, CYBA, MYO1C, SRPK1, CALM2, TAGLN, CHCHD3, DBI, AMIGO2, SKIC3
Column: 41420_2022_1076_MOESM9_ESM.xlsx-Tb2_PB-Up50
Caption: but also in cellular transitions, such as EMT. Therefore, we evaluated the effect of IAMC-00**1**  Data Set

Paper: PMC9174231
